Source: Rummagene, which extracts columns of genes from supplementary tables. Genes are given as human symbols even where the study used another organism, and not in the table's order.

Genes (7): ACTB CXCL8 GPX1 GSTA1 HMOX1 IL6 SOD3
Column: Data_Sheet_1.pdf-0-Gene

Paper: PMC11493715
